Paper: PMC13570337
Source: Rummagene, which extracts columns of genes from supplementary tables. Genes are given as human symbols even where the study used another organism, and not in the table's order.

Column: mmc1.docx-3-Antibodies
Genes (11): TFRC TF KAT8 COL1A1 FN1 ACTA2 GPX4 HMOX1 COL3A1 KAT2A HAVCR1
